Source: Rummagene, which extracts columns of genes from supplementary tables. Genes are given as human symbols even where the study used another organism, and not in the table's order.

Genes (6): GLI1, DDIT3, GRHL1, KLF1, CARF, RUNX1
Column: 12977_2018_Article_441.nxml--Unique_binding_site

Paper: PMC6102855
